Source: Rummagene, which extracts columns of genes from supplementary tables. Genes are given as human symbols even where the study used another organism, and not in the table's order.

Genes (11): IL6, TNF, IL7, TNFSF11, IL2, IL5, IL3, IL9, IL1A, IL4, AR
Column: 1471-2105-12-403-S3.TXT--a6b4; 1471-2105-12-403.nxml--Unnamed_0; 1471-2105-12-403-S1.TXT--Unnamed_1; 1471-2105-12-403-S4.TXT--a6b4; 1471-2105-12-403-S2.TXT--Unnamed_1
Caption: ranked according to their degree/hubness in the these networks are given in Additional Files 1,2,**3**  Additional file 3Hub genes in DART modules in ER+ breast cancer. Genes in pruned Netpath pathway networks ranked according to their degree in the network  Click here for file

Paper: PMC3228554
